Source: Rummagene, which extracts columns of genes from supplementary tables. Genes are given as human symbols even where the study used another organism, and not in the table's order.

Genes (8): C5, C4A, C7, C2, C6, C9, C12orf57, C3
Column: mmc1.docx-0-No
Caption: Supplementary data 1

Paper: PMC9532783
